Source: Rummagene, which extracts columns of genes from supplementary tables. Genes are given as human symbols even where the study used another organism, and not in the table's order.

Genes (17): APCS, CD44, CDH2, CFI, CRP, DPP4, EGFR, F5, FETUB, GC, HPX, ITIH3, ITIH4, LRG1, PI16, QSOX1, SOD3
Column: v1.xml-Table_1-ProteinSymbol

Paper: PMC6957232
